Paper: PMC8283015
Source: Rummagene, which extracts columns of genes from supplementary tables. Genes are given as human symbols even where the study used another organism, and not in the table's order.

Column: fgene-12-689071.nxml--Gene
Caption: NSV analysis in the comparison of BPD vs. control and sBPD vs. others, respectively (**Table 2**)  Genes with a significant burden for LOF/MIS variantsOBSL1NTRK1CHRNA4PDE11AFRG1SPTAN1DCCBDP1C5ACADSBTCIRG1FGFR3RBBP8SPG7GNAS
Genes (15): ACADSB, BDP1, C5, CHRNA4, DCC, FGFR3, FRG1, GNAS, NTRK1, OBSL1, PDE11A, RBBP8, SPG7, SPTAN1, TCIRG1
